Source: Rummagene, which extracts columns of genes from supplementary tables. Genes are given as human symbols even where the study used another organism, and not in the table's order.

Genes (10): CCNA2, E2F1, NFKBIA, BIRC5, HSP90AA1, CDKN1A, CCNB1, EGFR, FOS, MMP9
Column: fnagi-17-1688316.nxml-TABLE_2-Node_name

Paper: PMC12727906
